Paper: PMC10592835
Gene lists read by software from the paper's tables and supplementary files (Rummagene). Names were converted to human gene symbols, whatever the organism studied; row order is not kept.

Column: nihpp-2023.10.13.562236v1.nxml--siRNAs_used_in_this_study
Caption: siConPARP3PARP4PARP6PARP7PARP8PARP9PARP10#1PARP10#2PARP10 #3PARP11PARP12PARP13PARP14PARP15PARP16
Genes (12): PARP11, PARP12, PARP14, PARP15, PARP16, PARP3, PARP4, PARP6, PARP8, PARP9, TIPARP, ZC3HAV1
